Source: Rummagene, which extracts columns of genes from supplementary tables. Genes are given as human symbols even where the study used another organism, and not in the table's order.

Genes (9): ANGPT1 ANGPT2 CCL2 L1CAM LOX LOXL2 LOXL4 VEGFA WSB1
Column: 41416_2018_56_MOESM3_ESM.docx-0-Gene_name
Caption: cell lines, WSB-1 mRNA and protein levels were significantly induced in a HIF1-dependent and HIF**2**  Supplementary Table 2

Paper: PMC5943535
